Gene lists read by software from the paper's tables and supplementary files (Rummagene). Names were converted to human gene symbols, whatever the organism studied; row order is not kept.

Genes (9): FAS, FFAR2, FFAR3, G6PC1, GCG, LIPE, LPL, PCK1, PYY
Column: main.nxml--Gene_name
Caption: and it is characterized by some key enzymes like PCK1 and G6PC. According to **Table 11**  Effects of SCFA on the mRNA expressions for key factors in the colon of pigs over the experimental periodG6PCPCK1GCGPYYFFAR2FFAR3

Genes (6): FFAR2, FFAR3, G6PC1, GCG, PCK1, PYY
Column: main.nxml--Item

Paper: PMC8110845
